Paper: PMC9156412
Source: Rummagene, which extracts columns of genes from supplementary tables. Genes are given as human symbols even where the study used another organism, and not in the table's order.

Column: 41563_2022_1251_MOESM8_ESM.xlsx-Extended_Data_Figures-SFig_6d
Caption: Source data for all main figures and Extended data figures
Genes (7): CALCA, CCL2, CCL5, CXCL10, IL10, IL6, TNF
